Source: Rummagene, which extracts columns of genes from supplementary tables. Genes are given as human symbols even where the study used another organism, and not in the table's order.

Genes (5): CD274 C5AR1 SPP1 CYP1B1 APOE
Column: peerj-12-18401-s007.docx-0-Gene

Paper: PMC11531753
